Paper: PMC5700672
Gene lists read by software from the paper's tables and supplementary files (Rummagene). Names were converted to human gene symbols, whatever the organism studied; row order is not kept.

Column: 12918_2017_Article_495.nxml--Gene
Caption: output. The top 50 genes with respect to M bw are listed in Table **3**  Top 50 genes with respect to M bwSMAD2IKBKETERF1CSNK2A1TP53MDFITK1SRPK1PIN1CRKGRB2MAP3K14IKBKGMAPK8IP2MAP3K1EP300PTNTNFRSF1BMAP3K3KDM1APIK3R3TSC22D1APPBP2SETDB1HLA-BLMO2PSMA1HSP90AB1ETS1SKILESR1MAPK14YWHAZNR4A1PLSCR1SRCERBB2VHLSIRT1MLH1TRAF6HSPB1RIF1RCHY1TFAP2CPRKAB1IKBKBTGM2RIPK3HTT
Genes (26): VHL PSMA1 HSP90AB1 SKIL APPBP2 RIF1 TSC22D1 IKBKB EP300 YWHAZ TP53 MAPK14 TRAF6 GRB2 SIRT1 CRK HTT SETDB1 PIN1 SRC ESR1 ERBB2 TGM2 LMO2 IKBKG TERF1
